Paper: PMC5423597 (part 2 of 3)
Gene lists read by software from the paper's tables and supplementary files (Rummagene). Names were converted to human gene symbols, whatever the organism studied; row order is not kept.

Column: pone.0176659.s008.xlsx-E_9p21_1-Unnamed_0
Genes (13): IFNA5, LINGO2, TAF1L, IFNA8, IFNA2, NDUFB6, ELAVL2, IFNA6, RIGI, KLHL9, TZMP1, TOPORS, IFNA13

Column: pone.0176659.s008.xlsx-F_4p16_3-Unnamed_0
Genes (56): IDUA, FAM53A, PDE6B, GRK4, NOP14, TNIP2, SLC49A3, FGFRL1, LRPAP1, ZNF141, OTOP1, NELFA, NSD2, RNF4, TMEM175, HAUS3, CPLX1, ATP5ME, MAEA, NICOL1, RNF212, TMEM129, LYAR, UVSSA, ZBTB49, POLN, FGFR3, SLC75A1, TMEM128, FAM193A, MSANTD1, MYL5, ADD1, LETM1, ZFYVE28, PCGF3, RGS12, ZNF732, MXD4, SH3BP2, ASPNAT, HGFAC, PIGG, ADRA2C, HTT, TACC3, NSG1, ZNF595, CTBP1, SLC26A1, SLBP, DOK7, ZNF721, SPON2, GAK, DGKQ

Column: pone.0176659.s008.xlsx-G_8p23_1-Unnamed_0
Genes (62): SOX7, DEFB105A, FAM90A7, RP1L1, BLK, FAM167A, DEFB136, DEFA4, DEFB103B, DEFB103A, USP17L3, DEFA1, SPAG11A, DEFB134, DEFA5, DEFA1B, DEFB107B, XKR5, DEFB109B, DEFB106A, ZNF705G, LONRF1, CTSB, ZNF705D, TNKS, DEFB105B, USP17L1, USP17L7, DEFB130A, DEFB135, FAM86B2, SPAG11B, FAM86B1, DEFB104A, DEFB104B, USP17L8, DEFA3, XKR6, FDFT1, USP17L4, AGPAT5, DEFB1, NEIL2, ANGPT2, USP17L2, MTMR9, ERI1, MCPH1, DEFB4A, SLC35G5, DEFB106B, C8orf74, DEFA6, PPP1R3B, PRAG1, DEFB4B, ZNF705B, DEFB107A, MFHAS1, PRSS55, GATA4, MSRA

Column: pone.0176659.s008.xlsx-H_3p14_3-Unnamed_0
Genes (24): SPATA12, SLMAP, RPP14, KCTD6, ACOX2, PXK, PDHB, APPL1, DNAH12, FLNB, ABHD6, PDE12, IL17RD, LRTM1, ASB14, WNT5A, CCDC66, HESX1, DNASE1L3, ERC2, ARF4, TASOR, DENND6A, ARHGEF3

Column: pone.0176659.s008.xlsx-I_6p21-Unnamed_0
Genes (49): PREP, FOXO3, OSTM1, HDAC2, SLC16A10, LAMA4, TUBE1, SMPD2, WASF1, RPF2, ZBTB24, AMD1, DDO, SESN1, CEP57L1, MTRES1, AK9, TRAF3IP2, NR2E1, BEND3, ATG5, MARCKS, REV3L, PPIL6, SCML4, SEC63, GPR6, RTN4IP1, POPDC3, CD164, FAM229B, GTF3C6, CDK19, SOBP, METTL24, CCN6, PRDM1, PDSS2, FIG4, MICAL1, QRSL1, CDC40, AFG1L, SLC60A2, SNX3, SLC22A16, ARMC2, POPDC1, FYN

Column: pone.0176659.s008.xlsx-J_7q22_1-Unnamed_0
Genes (109): POLR2J3, LRWD1, SPDYE3, EPHB4, MBLAC1, LAMTOR4, PRKRIP1, LRRC17, SPDYE2B, PPP1R35, TFR2, TRRAP, AP1S1, TMEM130, MCM7, MOSPD3, PLOD3, ZBED8L, ZNF3, SPACDR, GIGYF1, ALKBH4, GNB2, CYP3A4, RASA4, PSMC2, PTCD1, ZNF655, IFT22, PILRB, CYP3A5, CYP3A43, AP4M1, DNAJC2, FBXL13, TRAPPC14, TRIP6, TSC22D4, BAIAP2L1, RASA4B, RELN, SLC26A5, CPSF4, GJC3, UFSP1, OR2AE1, FIS1, NPTX2, CNPY4, TRIM56, POP7, FBXO24, PMPCB, GPC2, STAG3, SAP25, CYP3A7, POLR2J2, COPS6, ZNHIT1, ATP5MF, ORAI2, TAF6, NYAP1, GAL3ST4, ZKSCAN5, ZSCAN21, SPDYE2, MEPCE, ARPC1A, PDAP1, EPO, ARMC10, ACHE, SLC12A9, SERPINE1, ZNF789, CLDN15, ACTL6B, NAT16, FAM185A, TRIM4, MUC12, PVRIG, ZCWPW1, MOGAT3, NAPEPLD, ZKSCAN1, ARPC1B, PILRA, VGF, LRCH4, SMURF1, SRRT, AZGP1, COL26A1, ZNF394, MUC17, SH2B2, PCOLCE, AGFG2, BUD31, SPDYE6, KPNA7, MUC3A, MYL10, ZAN, POLR2J, ZSCAN25

Column: pone.0176659.s003.xlsx-C_Denominator_Genes-Names
Caption: locus 5q31 did not show any preference for Fuhrman malignancy grades (Table A in **S3 File**)  A: Regarding all HRO tumours, CNA gene losses at 3p25.3 are enlisted in column C and associated gains at loci at 5q Loci at 5q are enlisted in columns F to AJ. B: CNA gene losses at 3p25.3 are enlisted in column C and associated gains at loci at 5q Loci at 5q are enlisted in columns F to AJ restricted to HRO tumours having at least losses or gains in one both chromosomal loci.C: CNA data of 2 sets of genes: G1 nominator genes and G3 nominator genes regarding each HRO tumour are enlisted: gene losses are designated “-1”, gains “1” and no CNAs “0”.(XLSX)  Click here for additional data file
Genes (946): SYCP2, DENR, FAM114A1, RNF7, LRCH3, UBE2C, SMIM24, ELL, POLR2E, PYDC1, POLR2J3, TLR6, PXYLP1, TLR10, UBC, ZC3HAV1L, GIPC3, ZNF562, SAXO5, HTR3C, HOMER3, TEKTIP1, FAM185A, BATF2, BOP1, HTR3D, DOLPP1, DLG4, TMPRSS9, CIB3, IGSF10, NAALADL1, C19orf38, RASIP1, CDK2AP1, EIF5A, ANKRD6, ZC3HAV1, KRABD2, COPS6, TUBE1, GARIN1B, KDM2B, FSCN3, JMJD1C, SNX15, MYH14, MVP, SPACA1, STAG3, GADD45B, MTRFR, ZBTB49, COL5A3, CEP19, MBD3L3, PPIL6, GPR107, LCN2, SOD1, GPR171, RPL13A, CNPY4, PAX4, SHFL, CACTIN, FAM229B, RAB8A, CYP3A5, APBA3, CELSR2, RBP1, GPR87, KANK2, AHCYL2, ZNF334, SPINDOC, PVRIG, YBX2, ZKSCAN5, DEFB109B, LAT2, AK9, ZNF136, RFC2, TET1, TNK1, SLC5A5, C19orf67, SMPD2, GSTM4, SPC24, GPR6, KRTAP19-6, MBD3L2, HMCN2, FUS, MIS18A, CNR1, APOBR, PLIN4, MRI1, EPS8L3, CTNNA3, RHOF, GABRR1, NEURL2, ZNF20, NPIPB9, BOLA2B, NFATC2IP, ZSCAN25, KMT5A, WDR83, EEF2, CYC1, SLC9D1, PGLS, P2RY11, ZNF789, MUC20, SHARPIN, CRLF1, ZER1, SPINT3, KRTAP19-7, GOLGA6L1, GAL3ST4, SMARCA4, SIRPG, ZSCAN21, SCAF4, FBXL19, ATP2A1, C16orf54, PTPA, TMEM219, RNF13, GRIN3B, ZNF433, GPR137, RBM47, EIF4H, PFN2, TMEM120B, GNAT1, TMEM230, TUBB4A, MBNL1, CTSA, SIRT4, ANKUB1, CASTOR2, ACADVL, PRDM1, SPOUT1, PCOLCE, STXBP3, ZBED8L, TFDP2, CYP3A43, SBK1, LRRC17, RRAGD, SPNS1, SULT1A4, GPAA1, IMPDH1, IFT22, UBE2J1, DNAJC4, SNX32, SLC2A4, KCTD13, GABRR2, GPS2, CFAP206, KLHL6, GRK4, KRTAP11-1, CYP11B2, ZNF3, NOP14, MAST1, ABHD8, MCF2L2, NYAP1, PTPN12, ARHGEF18, PPP1R3D, SLC75A1, CCN6, MCM7, TOX2, ZBTB38, ATP6V0A4, SCML4, SON, HCAR2, ZNF557, PRPF38B, PEX11G, SIRT6, ESRRA, PRRT4, EIF3C, GART, ELAPOR1, MAN2B1, RPL9, MDH2, RNF212, SGK2, SLC27A1, RAB3D, ZNF689, REX1BD, FAM217B, ELP5, FBXW9, DLG1, KRTAP26-1, RARS2, DCUN1D2, PANK2, KYAT1, FZR1, TM4SF4, ZSWIM3, UHRF1, ADD1, FBXO24, SLC35A1, GIPC1, MAP6D1, FEM1A, NFIC, MYH10, COPE, ZKSCAN1, RILPL2, IL27RA, CTF1, TICAM1, P2RY14, BOLA2, TRPT1, KLK15, TRIM73, BAD, KHSRP, CLDN17, VAV3, BUD31, SHBG, KRTAP20-1, MORN3, RASA4B, CDC40, VPS33A, DVL3, KRTAP13-1, KRTAP27-1, HILPDA, OLFM2, TSPAN16, MUC4, SHC2, PPAN-P2RY11, SEMA3B, ARL2, PPP2R5B, ZNF688, EPOR, CRAT, LRRC8E, SPATC1, RCN3, IL12RB1, RASA4, SGF29, ICAM3, ATR, HSPB1, COX8A, FNDC7, TMEM95, OTOP1, SELENOT, TRPC1, TMED1, ITGAL, TRAPPC14, PYCARD, KRTAP25-1, CYP3A7, PTCD1, KDM7A, ZBTB24, TIPE1, ARMC2, MAST3, ACAP2, ZNF121, KRTAP23-1, ASGR2, TMEM50B, CDIPT, MAMSTR, ZSWIM1, CERCAM, TMEM59L, NTN5, CPAMD8, TNIP2, CCDC159, RPS6KA4, GYS1, SMIM14, LRCH4, MYO1F, PLS1, SH3BP2, EEIG2, LAMP3, IZUMO1, MED12L, PLAAT1, DDX49, TNFSF14, DHX37, CCN5, DNAJC30, NXNL1, DNM2, MBD3L5, ZNF426, GTF2IRD1, CLDN4, TMEM221, EPO, TRUB2, KRTAP20-2, PIP5K1C, DHPS, TMEM156, CLN3, CHRNB1, SPPL3, SEMA6B, SPDYE3, PRDX5, ZNF44, DGAT1, GPC2, KLK3, PLIN5, STX1B, TRMT112, TECR, GNAI3, SPEM1, SMO, ANKLE1, SPSB4, IER5L, DEFA1, CSNK2A1, LZTS3, SACK1E, KCNN1, PBLD, DNTTIP1, NDUFB2, PLCB3, IFNGR2, GJC3, WASF1, MAF1, YJU2B, DNM1, ASF1B, LY6E, ATL3, ARPC1B, AZGP1, ABCA7, ACOT8, MPHOSPH9, SLC27A4, DNAJB1, SUCNR1, ZP3, BBLN, ATP5MF, EPHB3, ATOH7, MFSD12, TP53, LRRC43, IL31, BDH1, EXOSC4, EYA2, SCX, C8orf33, CD19, CYP3A4, HENMT1, PLIN3, SEMA3F, NUPR1, OR2Z1, ARPC1A, ATP1B3, WWTR1, DAPK3, GRK7, FTL, HGH1, ADO, MAJIN, B3GNT4, DRAM2, SMIM7, NMRK2, ZNF721, KRABD5, PILRB, TAF6, CIZ1, ITGAM, ZNF335, TRIP10, DPP9, CCDC88B, ZBTB4, CPSF4, NIBAN2, NEURL4, XXYLT1, CORO1A, KRTAP6-1, COLGALT1, ANGPTL8, ADGRE3, AADACL2, NCOA5, HERC4, PIK3R2, SRRM3, KCNK4, SLC22A16, NLGN2, SLC25A16, CLCC1, RBM28, JAK3, ATP6V0A2, ZNF561, ARRDC2, PALM3, TMEM102, TCTN2, POPDC1, KRTAP8-1, LRG1, SBNO2, PSRC1, EIF3CL, MYBL2, HAUS3, DENND1C, CLDN8, ENDOG, CTXN1, MBLAC1, YWHAG, BRI3BP, CD53, PHTF2, CDC34, URB1, ADCK2, COQ4, OCSTAMP, TMEM270, TBC1D13, ADAMTS10, FERMT3, BRME1, DEFA4, FYN, ZG16, DVL2, MYBPC2, UBL4B, WFDC6, ZAN, DOHH, CRYZL1, MARK2, MYPN, SWSAP1, STX1A, PTPRS, EPPIN, PRSS37, SNAPC2, SRSF12, SLC60A2, RTN4IP1, ASS1, FBN3, RNF222, MRPL54, FXR2, SPON2, DNASE2, GK5, WDR83OS, XPC, SRSF9, POM121C, GSTM1, NPIPB7, PAGR1, OPN1SW, RFX2, CERS4, SSC4D, HDAC2, RAX2, SULT2B1, MYDGF, ORC3, MYBPHL, WRAP53, C19orf53, SAT2, RUFY2, SEZ6L2, KRTAP24-1, TIMM44, CRB3, LRIF1, DDRGK1, HSH2D, KIF22, LRWD1, APOD, SLC25A23, PPP1R14B, YEATS2, UGDH, OR7G1, IFRD2, MICAL1, MEPCE, RHOH, DCUN1D1, DEFA1B, DOCK6, ZNF595, SPACA4, TMEM256, PM20D2, DDO, UBXN6, ARF5, ARRDC5, PRR23A, IL27, MKRN1, EFNB3, EIF2A, RABEP2, CC2D1A, VEGFB, IFT52, ARHGAP45, FIG4, TMEM259, ORAI1, POLR2J2, MAVS, METTL27, ARAP2, PPP1R2, STYXL1, SULT1A2, ACTL9, INSL3, COPB2, SAC3D1, PRKACA, PRR14, ORAI3, TBXA2R, NDUFB7, POLR2J, LIMK1, SNRPN, LRRTM3, GPR108, LIAS, RELN, PPP1R35, B3GNT5, LYRM2, C3, ZCWPW1, SETD1A, MAZ, CATSPERZ, PRR23C, SMKR1, FBXL13, TPGS1, CALU, ZNF791, SPEM2, SLC38A3, COX6A1, KCNA2, ARID3A, TYK2, HSD3B7, ZNF443, NAPEPLD, OXTR, GABARAP, TRAF3IP2, ZNF558, CIMAP1D, KPNA7, GOLGA2, GDF1, HNF1A, WFDC8, SIRPD, ZNF785, DEFA3, NBPF4, KRTAP13-2, AKIRIN2, TMEM120A, ZNF623, WFDC3, URM1, OR7G2, EIF3G, ZNF394, NPTX2, STRIP2, AACS, ATG2A, FAM167A, AHSP, MLLT1, LMNB2, TPM4, AGFG2, ACAP1, HUNK, SLC25A41, PDAP1, DIABLO, ZNF473, RPL26, ASGR1, RPS11, SOBP, GNAT2, PREP, KXD1, KLHL24, MARCKS, POP5, PILRA, WDR19, COMMD2, MOSPD3, KRTAP6-2, BCL7A, SCRT1, GTF2H3, SPATA25, SNRNP35, MSI1, PAXBP1, SPN, ATF5, BUD23, MAP2K7, TRIM42, CCDC62, SWI5, TNK2, GNB2, KLF3, KRTAP22-2, DNAJC28, NDEL1, PRRT2, BRAF, ZGLP1, ZNF844, MAP3K7, NSUN7, TLR1, DEFA6, PODNL1, SAMD1, SIN3B, TGM3, TM4SF18, PPAN, SPDYE2, EBI3, GSTM2, FASTKD5, FGF11, CNN2, HCAR1, DNA2, XRN1, PKN1, SBNO1, REEP3, PGLYRP2, CYP4F22, PLTP, AP2M1, KLHL26, HIP1R, NUDT22, LYAR, PRRG2, TUFM, FGF21, GSTM3, TMEM60, RDH8, CLDN7, ABHD11, KRTAP13-3, WDR97, TMEM205, CTBP1, CERS1, GPSM2, CD164, OR2AE1, VPS37B, ZNF655, PTGER1, KGD4, PGPEP1, FUT2, FKBP8, SH2D3A, RPL35A, ZFTA, CHRNA9, KRTAP13-4, ZNF732, POP7, TMED2, DONSON, DYNLL1, FAM43A, CLEC17A, PRSS36, TNNC2, TJP3, ASPHD1, BACH2, CRX, BCAT2, HDGFL2, MCCC1, SULT1A1, KISS1R, QPRT, LSMEM2, GCC1, LMTK3, FYTTD1, ACTL6B, HTR3E, LSG1, PDYN, U2SURP, DENND2A, GIGYF1, LAT, OR7C2, STX8, SLX1A, PRR23B, KRTAP21-2, SERP1, TSC22D4, METTL2B, PLA2G1B, CYP11B1, LAMTOR4, BAX, RAVER1, NPIPB6, SPDYE2B, PNRC1, ANKRD24, CREB3L3, SNX21, TMEM128, SPACDR, FCGRT, SAP25, KRTAP6-3, KRTAP20-4, METTL24, LAMA4, KCNA3, NIBAN3, AADAC, ZNF141, KRTAP15-1, DENND2D, KLHL5, KRTAP7-1, RNF24, CLIP2, ACSBG2, C12orf43, MUC16, TRIAP1, EGR2, FGL2, ALKBH4, SETD1B, RTN3, POPDC3, ATP1B2, RILPL1, SIRT1, FKBP2, ATXN2L, KRTAP19-8, MRPS33, GNAI2, RNF34, GSTM5, BCL7C, AP4M1, SYNJ1, MBD3L4, RASA2, ADPRHL1, TLE6, SLC1A6, OR1M1, ONECUT3, TRIM72, ARMC10, EVI5L, MB21D2, CEPT1, CTDNEP1, GPX4, MRAP, SORT1, MRPS6, INSR, RLN3, CCDC124, DRC9, DDX39A, SH2B1, EPCIP, FOXO3, P2RY12, PHF23, SNURF, OPLAH, IFI30, TSPAN33, QRSL1, ABCF3, GZMM, DNAJC12, GPR61, HAUS8, CDH26, SLPI, PRSS8, PSMA5, GARIN1A, TFR2, WDR47, RSBN1L, PGM2, ANAPC5, NRBF2, HMG20B, FBRS, LDLR, GPHA2, SIRPB1, FUT1, UBA52, AMPD2, CDC37, TRIM4, SLX1B, HSF1, ATG5, TIMM13, ANGPTL6, KRTAP21-1, SULT2A1, KCTD11, TNFSF9, HES1, MADCAM1, ATP5PO, KRTAP21-3, WDR18, KRTAP22-1, POLR2A, CLDN3, OPA1, MROH1, WFDC9, IFT56, R3HDM4, NOSIP, SVOPL, OR7G3, SLC25A36, UPF1, NRROS, UBXN7, PRR12, KRTAP20-3

Column: pone.0176659.s015.xlsx-A_HRO_Data-3p25_3; pone.0176659.s015.xlsx-B_HRO_Summarized-Unnamed_0; pone.0176659.s015.xlsx-C_CH_Data-Names
Caption: in 16/48 cases including 12/16 gains of WWC1 and 8/16 STC2 (Table D in **S15 File**)  CNA gene losses in order of chromosomal locus 3p25.3.Table A enlists all HRO CNAs present in cytoband 3p25.3 stratifying all individual 48 HRO patients. Additionally, HRO samples that do not show any gains on 5q are highlighted. Table B summarizes CNA data of 3 p25.3 alike tables in S2 File. Table C alike Table A enlists all Swiss CNA data concerning ccRCC tumours at 3p25.3. Table D enlists CNA genes predominantly positioned at 5q35.3. CNA gains and losses differentiating Fuhrman grades G1 from G3 are shown in conjunction with KEGG pathway assignments. Columns C to K assign CNA subsets to numbers of HRO tumours as described by the header. Table E enlists CNA genes exclusively positioned at 5q35.3. CNA gains and losses differentiating Fuhrman grades G1 from G3 are shown in conjunction with KEGG pathway assignments. Columns C to K assign CNA subsets to numbers of HRO tumours as described by the header. Table F shows CNA gene assignments to genes at 5q21-26 regarding ploidy and RNA expression. First column enlists an arbitrary index, columns B-G gene names and chromosomal localizations. H-M contain expression data from cell lines A11 (haploid), E9 (haploid) and C597 (diploid) including 2 replicates per cell line. Columns N-P contain averaged values of each cell line plus in columns Q-S statistical data regarding all 3 cell lines. Columns T-V enlist relative values (expression-distribution between these 3 cell lines). The original data are derived from [32]. The third last column enlists CNAs present in the HRO cohort. The second last column notes CNA gene gains and the last gene losses. Table G shows abundance of HRO and Swiss CNAs in comparison to published mutations. Haddad & Margulis et al. [42] enlist the top significantly mutated genes from several NGS studies. Genes are enlisted incl. their corresponding relative frequencies (Column B-H). Next to these values, relative abundances of HRO and Swiss CNAs (data from Beleut et al. [74]) are shown. Percentages are given as relative numbers of patients regarding all ccRCC patients or being classified by specific Fuhrman gradings.(XLSX)  Click here for additional data file
Genes (37): TADA3, IRAK2, CRELD1, FANCD2, PRRT3, CPNE9, LHFPL4, RPUSD3, MTMR14, CAMK1, EMC3, SLC6A11, HRH1, SETD5, IL17RC, ARPC4, TATDN2, SLC6A1, FANCD2OS, VGLL4, OXTR, ATP2B2, SRGAP3, RAD18, IL17RE, OGG1, THUMPD3, JAGN1, SEC13, CIDEC, GHRL, ATG7, SSUH2, CAV3, TTLL3, BRPF1, VHL

Column: pone.0176659.s015.xlsx-D_Table-Gene_list__Manuscript_discussion
Genes (25): MYC, FH, CNOT6, CANX, VHL, HNRNPH1, SQSTM1, VCAN, WWC1, PIK3R1, BRAF, MET, RUFY1, PIK3CA, TBC1D9B, LTC4S, MAPK9, RNF130, TGFBI, STC2, PDGFRB, CSF1R, FLT4, MGAT1, RACK1

Column: pone.0176659.s015.xlsx-E_Table-Unnamed_0
Genes (12): TBC1D9B, HNRNPH1, RNF130, LTC4S, RACK1, MAPK9, RUFY1, CNOT6, SQSTM1, CANX, FLT4, MGAT1

Column: pone.0176659.s015.xlsx-F_HAP1-GeneName
Genes (82): PPIB, MEX3B, OAZ2, HDGFL3, MORF4L1, THAP10, COX5A, SKIC8, INTS14, UBE2Q2, PDCD7, CHRNA5, RPL4, CALML4, PSMA4, HOMER2, SH3GL3, CSNK1G1, PTPN9, PKM, ABHD17C, LACTB, LARP6, SNUPN, TPM1, TIPIN, COMMD4, RAMAC, APH1B, MRPL46, FANCI, HAPLN3, AAGAB, NMB, DIS3L, PCLAF, HMG20A, BBS4, ABHD2, CLPX, MPI, PARP16, FEM1B, ETFA, C15orf61, TRIP4, HEXA, MAP2K1, KIF23, BTBD1, PDE8A, RAB11A, IREB2, RAB8B, USP3, RCN2, ADPGK, FAH, ARIH1, DPP8, GLCE, SEC11A, LRRC49, ZWILCH, EDC3, ZFAND6, NPTN, HACD3, ANP32A, MAP2K5, IDH3A, TM6SF1, STARD5, TBC1D2B, FBXO22, CIAO2A, IMP3, SCAMP5, SPG21, HERC1, AKAP13, SNX1

Column: pone.0176659.s015.xlsx-G_Haddad_et_al-Unnamed_1
Genes (103): AKAP9, FPGT, PTPRJ, WDFY3, PNKD, GRB7, BAP1, ADAMTS18, ZNF765, DNHD1, HERC2, ELOC, ZNF469, PRKAG2, MUC4, PDHB, SHANK1, RYR1, UBR4, MUC16, LRP1B, CEP295, SPAG9, CRTC1, PCLAF, VHL, NFE2L2, GSK3A, KEAP1, SLC5A3, ARID1A, TSHZ2, SMYD4, CUBN, FAAH2, BIRC6, PDXDC1, PBRM1, SYNE2, PIEZO2, SETD2, M6PR, RECQL5, PTEN, CCNB2, TTN, NRXN1, NF2, ATM, ERC2, LRP2, TXNIP, FAT3, ABHD8, SLITRK6, MST1, DDX23, SPTBN4, MSGN1, FMN2, KMT2D, RPL14, TSC1, PIK3CA, CHD3, BTNL3, ZNF800, KRT32, TP53, CADM2, KMT2C, ZFHX4, SPTBN1, AHNAK, ABHD3, CPQ, ADAM23, COL14A1, RHEB, CARD11, CSMD3, KDM6A, SLC9A3, SPTA1, AKAP13, NAV3, MET, ITPR2, KDM5C, USP24, RNF123, TRRAP, MLLT10, MTOR, AP5M1, ABCA13, GCN1, NPNT, NLRP12, LRRK2, ZNF804A, HIF1A, ANPEP

Column: pone.0176659.s005.xlsx-A_All-Best_Gene
Caption: S2 File according to their localisation at 795 chromosomal cytoband loci (Table A in **S5 File**)  CNA genes assigned to cytobands.Each cytoband is characterized based on following information: Number of genes at each cytoband (column B), number of genes showing only losses (column C), number of genes showing only gains (column D), number of genes showing both gains and losses (column E), number of affected tumours by all genes in this cytoband (column F), number of CNA genes only in G1 tumours (column G), number of CNA genes only in G3 tumours (column H) and number of CNA genes in G1 and G3 tumours (column I).(XLSX)  Click here for additional data file
Genes (700): EXOC4, SLC4A4, SDK1, LRRN1, PHACTR3, RAE1, OR2T10, RTF1, DENND4A, FBXO34, FRY, EMC3, MAD1L1, ACTA2, CCNG1, PCDH11X, HLCS, MUCL1, ATOH1, CDKL5, HSPA1A, PRDM16, GOLM2, BCOR, SPIC, QKI, NXPH1, DPPA2, DIP2C, RBBP8, GABRG3, ZCCHC7, FARP1, EYS, TMTC4, MED27, DNAH2, OR2A1, ATP2A3, PCDHGA1, BLOC1S6, HES6, TRIM36, GK, CYP2C19, RASA3, TMCC1, PCDH17, CHD6, AGAP1, ASCC1, CEP78, HIKESHI, AFF1, PASD1, ADORA2B, ADAM22, CLEC6A, ORC5, C2orf78, BAZ1A, LATS1, BST1, RNF17, RBM19, CCDC117, ERBB4, CCDC171, VMP1, ATP8A1, KCND2, GREB1L, CAPZA1, C6orf163, MSANTD3, ACE, ZNF516, SMURF2, TSHZ3, CCDC160, DOP1B, WNT7B, CAVIN2, DOCK10, SPICE1, BANF1, MAST4, RUMY2, MT1A, CSPG4, SENP7, GOLGA8B, ADGRL3, CRACR2A, CDH13, SYT7, PIK3CB, SORCS3, GAPVD1, ZNG1A, BRINP3, FBXL17, CRIM1, CIT, ICA1L, FAM162B, AGAP5, ZBTB20, AR, OR5AN1, ACER1, BRINP1, R3HDM1, RAB1A, EBLN1, KCNJ2, PRXL2C, CDK14, ARHGAP35, ALAS1, PLA2G10, BLM, PPFIBP1, BZW2, KSR1, DNAAF2, DNM3, NPM2, HSPA4L, ANXA13, CADM1, TAFA5, MAF, SYTL3, VWC2, ECHDC1, RIMS2, ADCY1, ING2, EXTL2, ANO10, PLGLB1, IQSEC3, TMEM117, C8A, KIRREL1, GLCE, NALF1, XPNPEP3, API5, CIDEA, TBL1XR1, SPX, SGPP1, GPR157, ARMCX5, PLXNA4, UGT2B17, CNTN5, COL8A1, CSMD3, GOLGA8J, COL18A1, RABGAP1, SERINC5, CNKSR3, FHIT, DPY19L1, IQCJ, AFAP1, DEFB110, CMPK2, ZNF714, EFNB1, ACSF3, GPALPP1, SVOP, NNT, PLSCR2, PROS1, COLEC11, ABHD18, FBXW8, DYNAP, EPHA3, UPF2, HS2ST1, UPRT, ZNF292, RPRD2, HDAC10, USP14, SNX24, CACNB2, BOD1L1, SPANXB1, IL1RAP, GRID2, VIL1, MGAT4C, NCK2, ITCH, NMUR2, TGIF2LY, TGFBR3, MTUS2, LSAMP, NAAA, GLDC, GPC6, PTPRT, GALP, HOXD10, NNMT, SCN3A, ZNF462, USH2A, GCK, WDR59, CD47, RCOR1, MIPOL1, ZFHX3, CLDN11, SPCS3, DLGAP1, HAUS2, MSANTD2, XPO1, TOGARAM1, ARAP1, ASAP1, GALNT7, PLCH1, R3HDM2, HECTD4, PHACTR4, CSTF3, SLC14A2, HINT3, ZNF318, NR3C2, PARD3B, POTEA, ARHGAP19, DIAPH3, EEFSEC, FSTL5, COMMD7, CENPA, ME1, PCDH9, SPPL2A, ETV1, OPCML, ARL17A, CBR4, BRME1, PTPRN2, CLASP2, RTN4R, SKIC3, SLIT3, SND1, RXRA, GALNT2, CNGB1, COG3, PSG1, CSF3, ZNF658, LAMC3, BAIAP2L1, CEP72, PCDH7, DYSF, PUS7, GLUD2, CHM, MMP12, VTI1A, LINGO1, PAM, CWH43, ADGRA2, AKIRIN1, DLG2, CYP1A1, RBL1, GRM8, SGMS1, BPY2C, BICD2, GYPA, CAPN5, ICE1, NPIPA3, DUSP22, SFXN1, MALT1, GSK3B, SPOPL, HNRNPCL1, OSMR, STON1-GTF2A1L, TNR, EEA1, DICER1, CPN1, FAM53B, EMB, LATS2, DAB1, MAL, KBTBD11, RUMY1, WASL, DUSP6, RBM25, ALX1, ARL6, SAMTOR, COMMD6, CACNA2D1, HAO1, ARRDC4, RIGI, SLC27A6, SGK1, PAPPA2, AVL9, BCL2A1, DST, ARX, TSHZ2, FBXO16, TLE4, NKAIN1, ATL1, FOXK1, LYPD6, THRB, PREX2, PCSK5, YWHAE, GPT2, CATSPERB, ADCY2, RBBP6, SNTG1, DSCAM, EPHB1, VPS8, CLRN1, SLITRK1, CPA1, KIF25, RAB39A, SNRK, DRG1, LRIG3, SH2D4B, SNX29, ABLIM3, EGLN3, LRP3, ANK3, NRSN2, ABI3BP, BIVM, CFHR2, HNRNPF, SH3RF3, BMPR2, GLE1, DHRSX, LIN54, CHURC1-FNTB, HLA-DQA1, BEND3, GRIA1, VAC14, ANO1, CADM2, SYT1, PALM2AKAP2, SEL1L3, GLS, DNA2, JAM2, REST, IL7, CLSTN2, EMP1, ABCC4, BEX3, FFAR2, APC, GALC, ZCWPW2, TBX15, CALML3, FARS2, ZNF385B, PRDM9, RO60, HSDL2, ASPDH, VPS13C, ZNF827, EIF3H, NCOA3, SPOCK1, NINL, HS6ST1, ARRDC3, VAPA, PIM1, KLF13, SGCZ, GSR, UBE2E2, MED13, ATXN1, CDK12, RDH11, DPY19L2, EFHC1, CSMD1, PAX1, LMO3, ARHGAP12, AGBL4, GLIS3, MIS18A, GFOD1, STK3, IPO7, GDPD1, WDFY3, MNAT1, SIPA1L2, ZNF490, DMD, ATP6V0A1, C6orf52, SPAG9, SGSM1, TENM3, NEK3, GAPT, BNC2, ARMH3, LRCH2, L3MBTL3, CNTN3, COX5B, ZNF716, KLK4, PEX2, HECTD2, TESK2, ZFYVE9, TMEM94, FBXL7, RND3, DENND4C, SUGCT, MBTPS2, SIPA1L3, CDKL4, DIAPH2, ADGRA1, SMYD2, PHACTR2, AGBL2, TSC22D1, LRP1B, NCOR2, DAOA, CLVS1, POTEH, DMC1, SHQ1, SYN2, PDE3B, ZNF704, PRLR, C10orf67, TMC7, RPTOR, IL18R1, GSDME, AGTPBP1, EYA1, ALDH6A1, CDH10, PTPRD, KIF5C, FBXO33, SERPINE2, GPR75-ASB3, GLI2, RAB3IP, ACBD6, FAM133A, TSPAN8, SRGAP2B, DMRTC1, EPM2A, HEATR5A, MRPS25, MAGI1, SCOC, CD226, ATF7IP2, TG, ANTXR2, APOB, HEXB, LRRFIP2, OCA2, CDH20, SPMIP2, ADAMTS2, ESPN, KHDRBS3, LPP, PIK3R1, GKAP1, APBB1IP, WASF3, HACE1, TMEM132C, LRP5, PCDH10, CDC123, BRAP, PRSS12, TMTC1, PDLIM5, MT1G, PLXNA2, RNF111, EBF1, NRDE2, CSF2RB, ZNF407, FAM186A, SAMD12, CLIP4, SHC3, DNAH12, USF1, MFAP3L, LETM1, SLC6A17, UFM1, TRIO, TRIM48, OSBPL11, RPS10, RBMS1, CHRM3, AOPEP, MARK3, KCNT1, PSG7, CDH6, DNAJB14, PRKAG2, TECPR1, KCNJ10, DUSP21, NEFM, AKAP13, COX7B2, NUP62CL, CCDC106, POM121L12, HIPK2, ZNF860, AUTS2, KHDRBS2, FCHO1, JAZF1, ELAVL2, TBC1D30, DIO2, CTNNA2, ZGRF1, TTN, TMX3, KPNA3, WNT2, MTO1, MME, CCNC, GALNT14, RBBP4, CDK6, HPCAL1, ZNF804A, SUMF1, CENPE, CNBD1, STAG2, POLA1, NT5C1B, KCNG3, BAG3, PCGF6, SLCO1B3, SMAD3, UBAP2, HNRNPA1L3, DNAH14, DDX11, SMAD5, PFKP, DPP10, BCL11B, CDH4, KIF16B, DEPDC1, PLPP4, KALRN, NHSL1, CLCN4, CHMP2B, SEMA6A, HELZ, LRRIQ3, TOX, PARD3, CELF4, LCORL, DPP6, PCDH15, ALG9, SUZ12, CHP2, OR4A5, NQO2, CWC15, ARMC1, LRRC46, APLP2, HIVEP3, TRAPPC9, ASXL3, PAK2, FOXL1, NYAP2, JCAD, CDY1B, SYBU, NAALADL2, TAS2R14, FMR1, CNTN4, ARK2C, GCH1, RSRP1, COL2A1, BCORL1, ALG10, SPIN4, FAM78B, SCHIP1, LUZP1, KYAT3, ZNF469, ARHGEF28, ZSWIM6, NBAS, CD58, LAMA1, ST18, SENP6, PTPN5, FAM9B, GADD45G, LRBA, RALGAPA2, GALNT9, ARID4B, HFE, AMY2A, ALCAM, ROBO1, WNK3, GPD2, BLTP1, WSCD2, CD151, OXR1, GJA1, JAG1, CYP1B1

Column: pone.0176659.s005.xlsx-B_Top20-Best_Gene
Genes (59): PSG1, PTPRN2, ALAS1, TRAPPC9, PLGLB1, CNTN3, ANO10, EBF1, FHIT, ZCWPW2, CLASP2, PCDH11X, SPOCK1, ARL17A, THRB, KCNT1, EMB, CLEC6A, ALDH6A1, BCL11B, SLC27A6, ABLIM3, PCDHGA1, LRRN1, OR2A1, ADAMTS2, ADGRA1, UGT2B17, ZNF490, SMAD5, SHQ1, MAGI1, SFXN1, SUMF1, SRGAP2B, NCOR2, GRIA1, MRPS25, EMC3, RTN4R, LRRFIP2, SYN2, TAFA5, DNAH12, ROBO1, SNRK, CCNG1, CEP72, PRLR, DHRSX, SNX24, UBE2E2, SLIT3, ARHGEF28, ACER1, RASA3, RPTOR, ZNF860, CNTN4

Column: pone.0176659.s005.xlsx-C_p_10_-14-Best_Gene
Genes (40): MIS18A, NCOR2, NCOA3, SUMF1, MRPS25, UBE2E2, EMC3, BEND3, ZCWPW2, NRSN2, BRME1, ZNF490, BANF1, CLRN1, DNAH2, TRAPPC9, LRRFIP2, HIPK2, C6orf163, FCHO1, SLC6A17, CLSTN2, AFAP1, ACER1, DNA2, SYN2, SNRK, RASA3, SND1, CDH4, DNAH12, ASPDH, CLDN11, PAK2, ARHGEF28, GLE1, BAIAP2L1, LETM1, CLASP2, ALAS1

Column: pone.0176659.s002.xlsx-B_Mixed_type-Unnamed_0
Caption: Fuhrman grades G1 and G3 was stratified by p-values based on Fisher’s exact test (**S2 File**)  CNAs of 15762 genes.S2 subtables are presented in similar formats: the first 3 columns enlist gene names and chromosomal localization. Column D & E show the number of tumours with gains or losses of individual genes. Column F enlists the number of KEGG-pathways linked with each CNA gene. Column G presents p-values of Fisher's exact test (testing whether this gene differentiates between G1 and G3). Columns H to N contain numbers of tumours, according to Fuhrman gradings in the header. Column O describes the relative number of tumours affected by CNAs of individual genes. P and Q describe the relation between number of affected G1 and G3 tumours and column R the difference between both. Columns S to AG contain a "1" if a gene is assigned to a specific set of genes or a specific pathway. The first Table contains all CNA genes of the HRO cohort, the other tables contain identical data but enlist specific subsets of CNA genes.(XLSX)  Click here for additional data file
Genes (164): DMTN, LMNB1, DEFB104B, DEFB106A, TMEM129, OR4Q3, CROCC, GAK, ANXA8L1, NACC2, EPHB1, GPSM1, SLBP, PUS7, SPICE1, CYTH3, TP53TG3, HSFX2, DPPA4, WASHC2A, PSG6, POMK, SRPK2, DCAF5, DPPA2, ATP2C1, ATP6AP1, SYCE1, FHIP2B, STX19, DEFB105A, ARL17B, OR4N4, GDI1, DHRSX, SAMD12, HSFX1, PDE6B, SVOP, UGT2B17, NCOA3, ZNF398, PLXNA3, ACBD6, ARL13B, SUZ12, PSG1, NBPF15, ZNF425, RALYL, ZDHHC19, POTEB, ADRA2C, ZNF804A, CCNB1, MYL5, SPRN, FAM90A7, DHFR2, ERBB4, NEK3, PCDH9, RIMS2, QSOX2, EMB, NADK, OR4K1, PROS1, DEFB104A, CPLX1, RGS12, TBC1D3C, ARHGEF10, NSF, SPAG11A, OR4M1, BMP1, CFAP44, NSUN3, OR4M2, PSPH, ZDHHC23, FBXL18, DEFB107A, PLA2G10, OR4K5, GOLGA6L6, TP53TG3D, FGF17, CGAS, UNC5B, DUSP22, UNC5D, BRAP, NAALADL2, POTEM, KCNT2, TGIF2LX, ANK1, MIPOL1, CARD9, OR4N2, TDRP, UVSSA, SLC49A3, ARL17A, NDC1, DIS3L2, RTF1, PTPRT, ZNF786, SNTG1, VIL1, EIF2B5, LRRC37A, KIF25, CSMD1, OR4K2, POTEB2, LRRIQ3, SLC10A3, STK3, SPOCD1, DEFB109B, CCDC14, NUP155, DEFB103A, BAZ1B, ATP5ME, HGSNAT, PSG7, MAGEA11, ZNF705G, AFDN, SPAG11B, MTO1, TOP3B, ZFYVE16, SMOC2, DEFB4A, LRRC37A2, WSCD2, SGCZ, DYNLT2B, LATS2, FAM50A, DDX43, DEFB106B, EEFSEC, NPIPA3, LAGE3, DNLZ, USP30, UBL4A, MSANTD1, LOC102724197, SNAPC4, MTG1, SPOCK1, LETM1, CYP2E1, PCGF3, HTT, CCL3L1

Column: pone.0176659.s002.xlsx-C_Tumor_Suppressor-Unnamed_0
Genes (417): E2F1, WNT11, CDH13, PANX2, EDA2R, FH, CBFA2T3, ZC3H10, NIT2, PCDH10, DLG1, RASL10B, CADM4, SPTBN1, MAP4K1, CHD5, FOXO4, INTS6, ZIC1, ABI2, LIMD1, CST5, BAX, MXI1, CUL5, ADGRB2, KL, GPX3, FLCN, SUFU, MTUS1, CDK2AP2, SOX11, RNASEL, TP63, FAM120A, CREBL2, SLC39A1, APC2, PLPP5, FOXO3, FOXO1, IGF2R, VCL, IRF1, TP53BP2, MT1G, PLXNC1, WNK2, PDGFRL, TCTA, CYB561D2, PTPN12, KRIT1, ARL11, SDHA, TCHP, TTC4, EFNA5, LOX, CTBP1, SDHB, MAFB, VPS53, SMARCA2, IGFBP3, CCN6, TGFBI, FOXP1, LZTS1, LRRC3B, RAP1A, DMTF1, PRKN, ISG15, YAP1, PYHIN1, RASSF1, DAPK1, KLF6, C10orf90, DAB2, RASSF8, GPC3, PACRG, RUNX3, MCPH1, SLC26A3, VWA5A, THSD1, GABARAP, PLCE1, ING2, CHFR, ZMYND10, BRF1, CMTM5, HDAC3, SOCS1, NRSN2, DLC1, DNAJB4, PARK7, ARF1, PAFAH1B1, RASAL1, MCTS1, KIF1B, ADAMTS18, KCTD11, PPP2CB, TBX5, DEFB1, RASSF2, MBD4, CEBPD, PLK2, UFL1, TP53INP1, UNC5C, BANP, RAP1GAP, ING5, ANXA7, IRX1, PTPA, CTBP2, ARHGAP29, BEX2, EPB41, RASL11A, EXT1, MAD1L1, JDP2, HECA, ASCL1, EXT2, PLCB3, EGR2, GSDME, IRF8, RBL2, TMEFF1, FBXO32, TOPORS, CDH4, ST7, FOXC1, SMAD3, RND3, TSPAN32, CASP8, HTRA1, KLF5, NME1, ZDHHC17, WIF1, PPM1L, EXTL1, TSC1, SH3GLB1, TUSC3, TUSC2, DAPK3, ESRP1, PRKCI, LIN9, HIPK2, RBBP7, TMPRSS11A, KCNRG, PLAGL1, FRK, CADM1, FBXL13, SEMA3B, TCEAL7, ZNF366, SFN, IGFBP5, PLEKHO1, RBX1, NDRG2, ARMC10, COL4A3, AHRR, SFRP1, AGAP2, RHOB, PDLIM4, PLCD1, RBM6, RPS6KA2, MCC, RB1CC1, PRODH, LRP1B, GPR68, MAF, DMBT1, XRN1, UCHL1, BIK, GAS1, PPP3CC, MAFA, ETV6, EGLN3, ZDHHC2, NRCAM, AMH, GJA1, HACE1, SLC67A1, ERF, BRD7, POU6F2, RINT1, PPP1CA, IL24, RARB, NFKB1, AXIN1, TFE3, ARHGEF12, SOX7, INPP4B, IL17RD, THBD, PMS2, SRPX, SP100, APAF1, CST6, SLIT2, PNN, DOK3, SIAH1, KLK6, RAD51C, MYBBP1A, NR0B2, SIK1, OPCML, RBL1, PAX4, ATP8A2, RASSF4, ADAMTS9, PFN1, RHOBTB2, TP73, UNC5B, EGR1, DIRAS3, MAPKAPK5, YPEL3, SCRIB, LTF, PRICKLE1, SMO, GADD45G, ITGA5, PTPRK, BICRA, AKR1B1, RAB25, SCGB3A1, CUL4A, HIC1, NGFR, UNC5A, CPNE7, PRDM1, EXTL2, ADPRH, LGI1, SERPINI2, NOP53, EPHA1, WWOX, PAWR, MTSS1, LATS2, EPHB4, PLK5, GPRC5A, AIP, MSH2, ING1, RBM5, GLIPR1, LSAMP, CDH11, HTRA2, SOD2, AIM2, ARID3B, SPRY2, MSMB, S100A11, PKD1, TFAP2A, NEO1, FRS3, ZYX, STARD13, KDM3B, MYO18B, ADGRB3, BHLHE41, NDRG1, CAMTA1, FBXO31, ID4, HLTF, PTCH2, TGFBR3, CDKN1C, ST13, NPRL2, DPH1, EGLN1, PDX1, SFRP5, NKX3-1, LRIG3, TNFRSF10B, THRB, WNT5A, DUSP6, TRIM35, RPS6KA6, FHIT, S100A2, CAV1, KLF10, AIMP1, DAB2IP, GJB2, MFHAS1, EPHB2, AKAP12, LATS1, DPP4, EMP1, BNIP3L, PTCH1, TRIM13, CTDSPL, CNTNAP2, CCN2, CDK2AP1, ECRG4, CCNC, DOK2, HINT1, SHPRH, UBE4B, CLU, NR4A1, PDS5B, DNAJC11, PHLPP1, CABLES2, ERRFI1, FAT1, PRDM4, TSC22D1, SPINK7, PYCARD, TRIM24, PTPN6, PMS1, CCDC136, SASH1, TWIST2, RNASET2, DLEC1, FOXP3, FABP3, FAT4, ING3, ZBTB16, ITGAV, CAV2, VIL1, NDRG4, MAL, DOK1, HBP1, NAPEPLD, HTRA3, PDCD4, MLH1, TFPI2, MFSD2A, CHUK, TES, MINDY3, CEACAM1, HOXB13, BMP2, TNFAIP3, RPL10, EXTL3, PTPRD, GSTM1, IGFBP7, DUSP22, TNFRSF10A, PLPP1, IFT88, PLA2G2A, TMEFF2, PTPN2, HSD17B7
